Gene lists read by software from the paper's tables and supplementary files (Rummagene). Names were converted to human gene symbols, whatever the organism studied; row order is not kept.

Genes (16): ADAMDEC1, ANPEP, CD302, CD36, CD59, IFIT3, IL10, IL12RB2, MMP9, MRC1, OXCT1, PLEKHA5, TLR1, TLR4, TLR5, XCR1
Column: srep40942.nxml--Gene_name
Caption: had been previously reported to be upregulated in the cDC2 subset in other species (**Table 1**)  Differential gene expression in porcine blood cDC populations with orthology in other speciesMRC1TLR5TLR4CD302IFIT3TLR1IL-10XCR1ANPEPCD59MMP9PLEKHA5SEM4fS100-z-likeCD36IL12RB2ADAMDEC1CLEC12aFKBP11-likeOXCT1

Paper: PMC5247722
